Gene lists read by software from the paper's tables and supplementary files (Rummagene). Names were converted to human gene symbols, whatever the organism studied; row order is not kept.

Genes (7): CRISPLD2, CTNNA2, CYFIP1, MARCKS, MEMO1, SMARCC2, USP9X
Column: fnins-16-824802.nxml--Factor_s_implicated
Caption: and neurological disorders characterized by a broad spectrum of cortical structure and function anomalies (**Table 1**)  Neurological and neurodevelopmental disorders associated with dysfunction of delamination-related factorsEML1, LLGL1, RHOA, PARD3, LIS1USP9XMARCKSMEMO1BAF170β-catenin, BAF170, PARD3CTNNA2TBR2, WDR62, ASPM, SAS-4CYFIP1LGL1α-Catenin, PAX6, LGALS3BPGPSM2 (LGN)PAFAH1B1 (LIS1)

Paper: PMC8904418
